Gene lists read by software from the paper's tables and supplementary files (Rummagene). Names were converted to human gene symbols, whatever the organism studied; row order is not kept.

Genes (15): C4B, CFH, CRP, F2, F3, F9, GPR101, HP, HRG, MTHFR, PLG, PROC, PROS1, SERPINC1, THBD
Column: 41598_2025_15691_MOESM2_ESM.docx-0-Identifier

Genes (18): ACE2, ADAMTS13, C4B, CFH, CRP, F2, F3, F5, F9, GPR101, HP, HRG, MTHFR, PLG, PROC, PROS1, SERPINC1, THBD
Column: 41598_2025_15691_MOESM2_ESM.docx-5-Gene

Genes (10): CMC2, F10, F2R, F7, NSL1, PROC, PROCR, PROS1, PRTN3, TFPI
Column: 41598_2025_15691_MOESM2_ESM.docx-6-Node_1

Genes (11): CMC2, F10, F2R, F7, NSL1, PROC, PROCR, PROS1, PRTN3, TFPI, THBD
Column: 41598_2025_15691_MOESM2_ESM.docx-6-Node_2

Paper: PMC12540878
